Source: Rummagene, which extracts columns of genes from supplementary tables. Genes are given as human symbols even where the study used another organism, and not in the table's order.

Genes (866): AANAT, ABCA4, ABCC1, ABCD1, ABCD3, ABCG1, ACE2, ACOT6, ACSM2B, ACTN1, ACVR1C, ACVR2B, ADAMTS16, ADAMTS9, ADCYAP1, ADNP2, ADORA2A, ADORA2B, ADRA2A, ADRB3, ADSL, AGAP1, AGL, AGTR1, AIF1, AK4, AK5, AKAP6, AKIRIN1, AKR1B1, AKT1, ALDH3B2, ALG10B, ALX3, ALX4, AMOT, ANGPT4, ANGPTL3, ANK2, ANKLE1, ANKLE2, ANXA2, AP2A2, AP2B1, AP3B1, AP3S1, AP4M1, APBB1, APOA1, APOC3, APPL2, AR, ARC, ARFGAP1, ARHGAP8, ARHGEF5, ARID1A, ARL13B, ARL2, ARL3, ASPM, ASXL1, ATAT1, ATF5, ATM, ATOH1, ATP11B, ATP12A, ATP2B4, ATP6V0E1, ATP6V1B1, ATP7A, AXL, BAD, BAIAP2L1, BCL2, BCL6, BDH2, BECN1, BIRC3, BLCAP, BMP2, BMP3, BMP4, BMP5, BOK, BRAF, BRPF3, BSND, BST1, BTK, BUB1B, C1QTNF12, C2CD5, C3, CACNA1G, CACNB1, CACNG4, CAD, CALCOCO1, CAMSAP2, CAMSAP3, CAPN10, CASK, CASP8, CASQ2, CAV3, CBR1, CBX3, CCDC22, CCDC3, CCDC47, CCL15, CCL21, CCL22, CCL3L1, CCL4, CCND1, CCNYL1, CCR2, CCR5, CCR7, CD19, CD1E, CD28, CD36, CD55, CDC6, CDK1, CDK19, CDK5R1, CEACAM1, CELF5, CELSR1, CEMIP, CENPU, CENPV, CGAS, CHAC1, CHEK2, CHFR, CHORDC1, CHRM5, CHST12, CHUK, CLCN7, CLDN1, CLEC16A, CLPTM1, CLTC, CMA1, CNOT1, CNOT10, CNOT12, CNTF, CNTN2, COL20A1, COL4A6, COL7A1, COX4I2, CP, CPSF6, CPT2, CREB1, CREB3L1, CROT, CRY1, CRYM, CSF1R, CSH1, CSK, CSNK1G2, CSNK2A2, CSTA, CTCFL, CTDSP1, CTIF, CTNNB1, CTSK, CUL3, CX3CL1, CXCL2, CYFIP1, CYLD, CYP2C18, CYP2D6, DAB2, DACT1, DAG1, DBF4, DCLK1, DCN, DCPH1, DDX11, DDX5, DEFB114, DIAPH1, DICER1, DIMT1, DIO3, DISP1, DKK1, DKK4, DLAT, DLD, DLG5, DMAC2L, DMAP1, DNAAF4, DNAJA4, DNAJC15, DNAJC5, DNM1, DPEP1, DPH3, DPM3, DPYSL3, DRD2, DRD3, DSG1, DUSP3, DUSP5, DVL1, ECT2, EDN1, EDN3, EFEMP1, EFNA5, EGLN2, EGR3, EIF1B, EIF2AK3, EIF4E, ELMOD2, ELOVL2, EMP2, EP300, EPB41L5, EPHA5, EPHA8, EPHB2, EPN2, ERBB2, EREG, ERRFI1, ESPL1, ESR2, ESYT3, ETF1, ETS1, F11R, F2, F2R, F2RL1, F3, FABP5, FABP6, FADS1, FANCA, FAR1, FAT1, FBH1, FBXL15, FBXO5, FBXW7, FCRL3, FDFT1, FGA, FGD2, FGD4, FGF10, FGF14, FGF2, FGF9, FGFR1, FJX1, FKBP1A, FLNA, FLRT2, FLRT3, FLT3, FN1, FNTA, FOLR2, FOXC1, FOXN2, FOXO1, FOXO4, FPR1, FPR3, FSHR, FURIN, FUS, FXYD2, FXYD3, FYN, FZD2, G3BP2, G6PD, GABARAPL2, GADD45A, GAL, GAL3ST3, GAP43, GATA3, GCH1, GCLC, GDF2, GDNF, GEMIN4, GET4, GFM2, GFRAL, GGN, GGNBP2, GJA5, GK2, GLDC, GLUL, GNG2, GNGT1, GNRH1, GPRC5B, GPS2, GRHL2, GRIN3A, GRK2, GSK3B, GSKIP, GSS, GSTM2, GSTZ1, GSX2, GUCA1C, H3C4, H3C8, H4C1, H4C14, H4C8, HAND1, HAND2, HCLS1, HECW1, HEMK2, HERPUD1, HFE, HIGD1A, HINT2, HLA-E, HLA-G, HMGB2, HNF1B, HORMAD1, HOXA1, HOXA9, HOXB3, HOXD9, HSD17B4, HSD3B1, HSP90AA1, HSPA1A, HSPD1, HTR2A, HTR4, HTR6, HUS1, IAPP, ID1, IDI1, IFIT1, IFT172, IFT20, IFT57, IGFBP2, IGFBP5, IL10, IL10RB, IL11, IL15, IL18R1, IL1B, IL1RN, IL26, IL34, INPP5D, INPP5F, INPP5K, INSR, IPMK, IQGAP1, IRAK2, IRF2, IRS2, ISLR2, ITCH, ITGA5, ITGB1, ITGB7, ITIH4, JAG1, JMJD6, KANK1, KARS1, KAT2A, KCNA5, KCNC4, KCND1, KCNH5, KCNJ11, KCNJ2, KCNJ8, KCTD11, KDM1A, KDM2B, KIF18B, KIF3A, KIT, KL, KLF10, KMT5A, KMT5B, KRT2, KRT8, KRT83, KRTAP19-4, KRTAP5-9, LAMTOR4, LARP4, LARP4B, LAT, LEF1, LGALS1, LGALS3, LGMN, LHX2, LHX4, LIMCH1, LIMK1, LMX1A, LMX1B, LOXL2, LRFN4, LRRK2, LRRTM2, LTF, LYN, LYPLAL1, MAGI2, MAIP1, MAP10, MAP1A, MAP1LC3C, MAP3K10, MAP3K4, MAP4K1, MAP4K4, MAPKAPK2, MAPRE1, MCF2, MCF2L2, MCTP2, MDFI, MEAK7, MED1, MED12, MEF2C, MEI1, MEN1, METTL14, METTL21C, MFAP4, MIF, MIOS, MIXL1, MLH1, MMRN1, MORC2, MOV10, MOV10L1, MPL, MRE11, MRPL17, MRPL2, MRPL53, MSH6, MSMO1, MSR1, MT3, MTA1, MTBP, MUC6, MUL1, MX2, MYF5, MYL2, MYOG, MYOM3, NAA50, NAB1, NACC2, NADK, NAPB, NCKAP1L, NCOA1, NCOR2, NDUFAB1, NDUFB9, NEIL2, NF2, NFATC4, NGFR, NGLY1, NHERF1, NIBAN1, NKX2-5, NLRP10, NLRP2, NLRP3, NOL8, NOS3, NOTCH1, NOTCH4, NPPA, NPPB, NQO2, NR1H4, NR2F2, NR4A1, NR5A2, NRN1L, NRROS, NT5M, NTM, NTN1, NTSR1, NUF2, NUP107, NUP153, NUP155, NUP42, NUP85, ODC1, OGDH, OLA1, OR1I1, OR1S1, OR2AJ1, OR2K2, ORM1, OTOF, P2RY1, PAGR1, PAK2, PAK5, PALD1, PAQR7, PARN, PARP4, PCDH17, PCDH20, PCDHGB6, PCYT2, PDE4D, PDGFB, PDGFC, PDK1, PDP1, PDPK1, PDX1, PELO, PENK, PFKFB2, PFN2, PFN3, PGAP1, PHOX2B, PI4KA, PIDD1, PIGT, PIGX, PIGY, PIK3CB, PIK3CD, PIK3R6, PINK1, PIP4K2A, PKD1, PKDCC, PKN1, PLA2G1B, PLA2G6, PLCG2, PLIN5, PLK1, PLS1, PMAIP1, PML, PNKP, PNP, POFUT2, POLE2, POMC, PON1, POP7, POU3F2, PPCDC, PPP1R9A, PPP2R5B, PPP3CA, PPP3CC, PRKAA1, PRKAA2, PRKCE, PRKD2, PRNP, PROM1, PRORP, PRPF19, PSEN1, PSG11, PSMA2, PSMA6, PSMB10, PSMB4, PSMB6, PSMC1, PSMC2, PSMC3, PSMC4, PSMD11, PSMD8, PTBP3, PTEN, PTGS2, PTK2, PTPN11, PTPN2, PTPN22, PUS7L, PVALB, PYGL, QTRT2, RAB11B, RAB12, RAB17, RAB23, RABGGTA, RAC1, RAD23B, RAD51B, RAET1E, RANBP2, RANGRF, RAP1B, RAPGEF1, RARG, RASA1, RASGRF1, RASL11B, RBPJ, RDX, RELA, RGPD6, RHOA, RILPL1, RIOK2, RNF111, RNF168, RNF19B, RNF40, ROCK1, RORB, RORC, ROS1, RP1, RPL11, RPL23, RPL26, RPS16, RPS19, RPS2, RPS21, RPS3, RPS6KB1, RTEL1, RTN4R, RTN4RL1, RTP2, RXFP3, RYR3, S100A7, S100A8, SCG2, SCN4B, SCX, SDCBP, SDHC, SEMA3D, SEMA4G, SERPIND1, SERPINF1, SETD2, SETDB1, SFN, SFRP1, SFTPA2, SGPL1, SH3BP1, SH3RF1, SHARPIN, SHC1, SHC3, SHISA7, SHMT2, SHOC2, SHROOM2, SHTN1, SIAH3, SIGLEC15, SIRT1, SIX4, SKI, SKIC8, SLC16A1, SLC16A8, SLC17A6, SLC1A2, SLC24A5, SLC25A33, SLC25A4, SLC7A11, SLF1, SLFN13, SLITRK4, SMAD3, SMO, SNAP29, SNX2, SOCS1, SOX11, SPDYA, SPG11, SPHK1, SPINK6, SPO11, SPOCK3, SPRY4, SPTBN4, SRRM4, SRSF9, ST7L, STARD7, STAT3, STAT6, STING1, STOM, STRBP, STX4, SULT1A1, SVIP, SYCP1, SYNE1, SYNJ1, SYP, SYT12, SYT4, TAC4, TACR2, TAF1, TAF10, TAL1, TARBP2, TARM1, TAS2R31, TAS2R41, TBK1, TBX21, TCAF1, TCAF2, TCF7L2, TECR, TGFB1, TGFB2, TGFBR2, THOC2, THRA, THY1, TIGIT, TIMELESS, TLR2, TLR4, TMBIM6, TMC1, TMEM250, TMEM38A, TMEM64, TMEM80, TMEM86B, TMPRSS6, TNF, TNFAIP1, TNFRSF8, TNFSF12, TNIP2, TNRC6A, TOR1A, TP53, TRAF2, TRAF6, TRAPPC1, TRIM21, TRIM25, TRIM37, TRIM44, TRIM54, TRIM71, TRIM72, TRIP13, TRPV2, TRPV4, TSG101, TSPAN6, TTBK1, TWIST2, TYROBP, U2AF2, UBB, UBE2B, UBE2K, UBE2L3, UCHL1, UCN, UGT1A9, ULBP1, UNC13A, UNC13D, USP30, USP46, UTF1, VEGFA, VEGFD, VIT, VPS28, VSIR, VSTM2L, VTN, WDR55, WDR90, WFDC13, WIPF1, WIPF2, WNK1, WNT10B, WNT16, WNT3A, WNT7A, WTIP, YWHAB, ZBTB20, ZBTB49, ZC3H12A, ZDHHC20, ZMYND8, ZNF205, ZP3, ZSCAN10
Column: bt-30-1-98-supple2.xlsx-GO_BP-Unnamed_146

Genes (860): A2ML1, AACS, ABL1, ABRAXAS2, ACBD6, ACOD1, ACSL1, ACTN4, ACVR1C, ACVR2A, ADAMTS12, ADAMTS9, ADAR, ADCY6, ADCY7, ADIPOQ, ADORA2B, ADRA2A, ADRA2C, ADSS2, AFP, AGAP3, AIM2, AKR1C2, AKT1, ALDH5A1, AMACR, AMELX, AMOTL1, ANAPC15, ANGPTL3, ANK3, ANLN, ANO6, ANOS1, ANXA1, AP1AR, AP1G1, AP3D1, APC, APOBEC1, APOL2, APP, APPL1, AQP1, ARL13B, ASAH2B, ASPA, ASPN, ASS1, ASXL1, ATF2, ATF4, ATG13, ATG5, ATP1A4, ATP2A2, ATP6V0B, ATP6V0D1, ATP6V0E1, ATP6V1E2, ATP7A, ATR, AVPR2, BAD, BAG3, BAG6, BAIAP3, BAX, BBC3, BBS7, BCL2, BCL6, BCO1, BEX3, BFSP1, BGLAP, BHLHA15, BICD2, BMP2, BMP4, BMP6, BMPR1A, BUB1, BUD23, C3AR1, CACNA1C, CACNB2, CACNG7, CACNG8, CADPS, CADPS2, CALCR, CALM2, CALM3, CAMP, CANT1, CAPZA3, CARD16, CAT, CBLIF, CBLN2, CCDC78, CCL1, CCL16, CCL19, CCL23, CCL3, CCL4, CCL5, CCN1, CCNF, CCR2, CCR5, CCR6, CD109, CD200R1, CD274, CD28, CD300LF, CD300LG, CD38, CD55, CDC20B, CDC34, CDC73, CDK5R2, CDK9, CDKL5, CDT1, CEACAM1, CELF1, CEP164, CEP78, CHGA, CHMP1A, CHMP4B, CHPT1, CIART, CLCNKA, CLDN9, CLEC14A, CLEC4A, CLIP1, CLOCK, CLPTM1, CLSTN1, CMKLR1, CMPK1, CNOT6L, CNOT7, CNR1, COL5A1, COQ8A, CORO7, COX7B, CPAP, CPE, CPEB2, CPNE6, CRADD, CREB3L2, CRK, CRLF3, CRYZ, CSH2, CSNK1G3, CTSB, CXCL3, CYFIP1, CYP11A1, CYP27B1, CYP2D7, CYP2E1, CYP3A7, CYP4F2, CYTH4, DACT2, DAPK1, DAZ1, DDB1, DDIT3, DDX3X, DDX4, DERPC, DGKG, DHX15, DHX36, DKK3, DLD, DLG1, DLGAP5, DLL1, DNAJB11, DNER, DNM2, DOCK10, DOCK5, DR1, DRD2, DRD3, DRD4, DSC2, DSG2, DUSP18, DUSP6, DVL1, DVL2, DZIP1L, E2F1, EDN2, EEF1AKMT2, EFNB2, EGLN1, EGLN3, EGR4, EIF2AK4, EIF4G1, ELN, EMC3, EME1, EMX2, EOMES, EP300, EPB41L5, EPHA7, EPHX1, EPN2, EPO, ERCC1, ERCC6, ESRRA, ETV2, EXOSC3, EXT1, F2R, F2RL2, F2RL3, F3, F7, FAAP20, FABP4, FABP7, FANCD2, FASLG, FBH1, FBXL16, FBXL2, FBXO11, FBXW11, FCAR, FCRL3, FDFT1, FDPS, FEM1A, FFAR1, FGB, FGD6, FGF10, FGF8, FGFR1, FKBP1B, FKBP4, FKTN, FLCN, FLNA, FLRT2, FMN1, FOS, FOSL1, FOXB1, FOXF1, FOXJ1, FOXL2, FOXM1, FOXO3, FPR2, FZD1, FZD10, GAA, GAB1, GADD45A, GADD45G, GALNT11, GAS6, GATA2, GBGT1, GCHFR, GCM1, GCNT2, GDF7, GHRL, GLRA3, GLRX, GNAI2, GNGT2, GNRHR, GPAM, GPAT4, GPC3, GPD1L, GPER1, GPR17, GPR3, GPR78, GPRC5B, GRAMD2A, GRAMD4, GREB1L, GREM1, GRIN3B, GRM4, GRM5, GSK3A, GSTP1, GUK1, GZMB, H1-10, H2BC26, H2BC9, H3C12, H3C3, H4C16, H4C2, H4C4, HAMP, HAS1, HCAR2, HDAC1, HDAC9, HECW2, HELT, HEMK1, HENMT1, HIPK1, HJV, HK1, HLA-E, HLX, HMGB4, HMGN3, HOXA2, HOXA5, HOXB4, HOXB8, HOXD13, HSD17B8, HSD3B2, HSF1, HSPA1A, HSPA1B, HTR2B, HTR5A, HUS1, IAPP, ICAM1, ID2, ID3, IER2, IFI16, IFI6, IFNG, IFRD1, IGFBP7, IGL, IHH, IKBKG, IL12A, IL13, IL1B, IL2, IL26, IL33, IMPDH2, INPP5J, INSRR, IPO4, IREB2, IRF3, IRS2, IST1, ITGA2, ITGAM, ITGAV, ITGB1, ITK, IWS1, JAK2, JDP2, JPH3, KANSL1, KCND2, KCNE2, KCNE5, KCNG2, KCNJ10, KCNJ12, KCNMB1, KCNMB3, KCNMB4, KCTD11, KCTD17, KIF13B, KIF20B, KIF5B, KLHL13, KLHL42, KLK14, KRT1, KRT4, KRTAP19-5, LAX1, LBP, LCLAT1, LDB1, LEP, LGALS3, LGALS9, LGMN, LGR4, LMO4, LPAR1, LPIN1, LPL, LRP1, LRP2, LRRK2, LRTOMT, LSM14A, LTA, LZTS2, MAK, MAP2K2, MAP2K4, MAP3K5, MAP3K9, MAPK1, MAPK14, MAPK7, MAPT, MARK4, MCL1, MDM2, MEIS2, MELK, MFNG, MICAL1, MID1, MID1IP1, MLYCD, MMS19, MMS22L, MOCS3, MOS, MR1, MRPL4, MRPL43, MRPL54, MSH2, MSL1, MST1, MT3, MTCP1, MTERF3, MTHFR, MTMR2, MTOR, MUC7, MYB, MYCBP2, MYH10, MYL3, MYO16, MYO1C, NAB2, NANOS1, NAPB, NARS2, NBEAL2, NCAPG2, NCBP2, NCKAP1L, NCKIPSD, NCR3, NDUFB10, NEUROD1, NGF, NHERF1, NIPBL, NKD1, NKX2-1, NKX2-5, NKX6-1, NLGN4Y, NLRP3, NMT1, NOG, NOTCH1, NOX4, NOX5, NPAS2, NPC1, NPM1, NPPA, NPPC, NPTXR, NR4A2, NR4A3, NRP1, NRP2, NSUN4, NUBP1, NUP155, NUP214, NUP62, OBSL1, OGT, OPN1SW, OR10H4, OR10Q1, OR13F1, OR14L1, OR7A17, ORC1, ORM2, OSR1, OTC, OVOL1, P2RX2, P2RY4, PAK1, PAK3, PAN2, PANX3, PARD6A, PARP1, PARP9, PCBD2, PCDH11X, PCDH12, PCDH15, PCDHGB5, PCSK1N, PCTP, PDCD1LG2, PDE12, PDE9A, PDGFRB, PDK2, PDP1, PDPK1, PFKFB1, PFKFB3, PHACTR1, PHB2, PHEX, PHF23, PI4KB, PICK1, PID1, PIK3C2A, PIK3CA, PIK3CG, PIK3R1, PIK3R3, PINK1, PITX2, PKD1, PKDCC, PKN1, PKNOX1, PLA2G2A, PLA2G4F, PLAAT2, PLCL2, PLCXD3, PLEKHF1, PLPP4, PLSCR3, PLXNA1, PLXNB2, PML, POLB, POLG, POU3F3, POU4F1, PPARD, PPARG, PPEF1, PPP1R13B, PPP1R3F, PPP3CA, PPP3CB, PPP3CC, PPP3R1, PRICKLE1, PRKAA1, PRKAA2, PRKCD, PRKCG, PRKDC, PRND, PRPF40B, PRSS3, PRUNE1, PSMA3, PSMA7, PSMB5, PSMB7, PSMC1, PSMC2, PSMC5, PSMD12, PSMD6, PSMD9, PSME4, PTEN, PTGS2, PTK2, PTPN1, PTPN22, PTPN6, PTPRJ, PTPRS, PUS3, PYCARD, PYGM, RAB11A, RAB1A, RABGGTB, RAC2, RAD51, RAD51D, RAP1GAP2, RASAL1, RASGRF2, RB1, RBM20, RBM8A, RBPJ, RDX, RECQL5, REM1, RET, RFFL, RFPL1, RGN, RGPD2, RGS2, RGS6, RHOA, RHOB, RHOBTB2, RIPK1, RNASE7, RNF111, RNF125, RNF144A, RNF19B, ROR2, RORA, RORC, RPE65, RPGRIP1L, RPL10A, RPS13, RPS17, RPS2, RPS23, RPS3, RPS6, RSAD2, RSF1, RTF1, RTF2, RUNX1, S100B, S1PR2, SACK1B, SAG, SAMD5, SC5D, SCARF1, SCD, SCLT1, SCN5A, SCP2, SDCBP, SDHD, SEC24D, SEMA3F, SEMA4C, SENP2, SERINC5, SERPING1, SETX, SFRP1, SFRP2, SH2B1, SH3BP4, SH3GL1, SH3PXD2B, SHTN1, SIDT2, SIGLEC10, SIK1, SIRT2, SLC16A1, SLC16A12, SLC17A7, SLC17A8, SLC1A2, SLC1A3, SLC23A2, SLC26A6, SLC27A6, SLC2A5, SLC37A1, SLC41A1, SLC7A6OS, SLC7A8, SLURP1, SLX4, SMAD4, SMAD7, SMPD3, SNAP25, SORL1, SOX11, SOX2, SOX9, SP3, SPDL1, SPHK2, SPIN1, SRPX2, SRSF6, STT3A, STXBP1, STXBP6, SULF1, SULT1A3, SUN1, SUV39H2, SYBU, SYK, SYNE2, SYT4, SYT7, TAF12, TAF3, TAF9, TAOK3, TAS2R43, TAS2R45, TAX1BP1, TAX1BP3, TBC1D8, TBX1, TBX2, TBX20, TBX21, TBX4, TBXA2R, TCP1, TCP11, TENM4, TERF1, TERT, TEX10, TEX11, TFDP1, TGFB1, TGFB2, TGFBR1, TGFBRAP1, THEM5, THRB, TICRR, TIFAB, TIRAP, TMC2, TMEM150C, TMOD4, TMSB4X, TNFRSF11A, TNFRSF13C, TNFRSF1A, TNFRSF4, TNFSF10, TNKS2, TNNT1, TNR, TOMM7, TOPAZ1, TP53, TP53BP1, TP53BP2, TP53INP1, TP63, TPBG, TPH2, TPPP2, TPR, TREM2, TRIB3, TRIM26, TRIM6, TRIM9, TRPC6, TRPM1, TRPV1, TRPV4, TSNARE1, TUBG2, TWSG1, TYRO3, TYROBP, UBA5, UBE2C, UBE2F, UBE2S, UBXN1, UCN, UGT1A1, UHMK1, UIMC1, UQCC2, UTS2B, VAMP3, VAV1, VEGFA, VEGFB, VWC2, WASHC2C, WBP2NL, WDR1, WDR77, WDTC1, WLS, WNT3, WNT5A, WRAP53, WRN, XBP1, XCL1, XCL2, XPO5, XRN1, YBX3, YWHAE, ZBTB1, ZC3H11A, ZC3H12A, ZDHHC24, ZFP36L2, ZNF365, ZNF593, ZNF639, ZNF675
Column: bt-30-1-98-supple2.xlsx-GO_BP-Unnamed_147

Genes (855): AAAS, AACS, ABCC3, ABCD1, ABL1, ACOD1, ACSL3, ACTN3, ADAM17, ADCYAP1R1, ADD2, ADGRG1, ADIPOQ, ADM, ADRA2B, ADRA2C, AEBP2, AGA, AGT, AICDA, AK7, AKR1C3, AKT2, ALAD, ALDH7A1, ALKAL1, ALKBH5, ALOX12, ALOX15, ALOXE3, ALPK1, AMFR, AMPD1, ANAPC5, ANGPT1, ANGPT2, ANKRD33, ANKRD7, AP2A1, APCS, APEX1, APLNR, APOA5, APOBEC3A, APOE, APTX, AQP5, AQP9, ARF6, ARG1, ARG2, ARHGAP40, ARHGAP44, ARHGEF16, ARHGEF9, ARNT, ASPN, ASXL1, ATG5, ATM, ATP11A, ATP11C, ATP1B1, ATP2A3, ATP6V0D1, ATP6V1A, ATRX, AVPR2, AXIN1, B2M, B3GNT4, BAG5, BAHD1, BAK1, BBS4, BCL2L1, BCR, BECN2, BID, BIN1, BLM, BLNK, BMP4, BMP5, BMP6, BMPER, BMPR2, BOK, BRK1, BSG, BST1, BTG3, BTG4, BUB1B, C1QA, C4A, CACNA1C, CACNA2D2, CACNB3, CACNG7, CALM3, CAMK1, CAMK2A, CARD11, CARMIL1, CASP4, CASQ2, CAT, CATSPERB, CAV1, CCAR2, CCDC66, CCL17, CCL19, CCL2, CCL24, CCL5, CCN1, CCNT1, CCR7, CD1A, CD28, CD36, CD44, CD47, CDC26, CDC37, CDC42, CDC42EP5, CDC6, CDC73, CDCA5, CDK1, CDK16, CDK19, CDK5R2, CDT1, CDYL, CELSR1, CEP68, CEP97, CHEK2, CHMP4B, CHP2, CHRNA3, CHRNA6, CHST8, CHUK, CIDEB, CLASP1, CLCF1, CLCNKB, CLEC4A, CLEC4D, CLEC4E, CLIC4, CLIC6, CLOCK, CLU, CMTR1, CNIH2, CNIH4, CNOT9, CNR1, CNR2, CNTN2, COBL, COL16A1, COPS9, COQ9, COX11, COX7C, CPB2, CPEB3, CPNE1, CPNE5, CPT1A, CRAT, CREBBP, CRH, CRKL, CRTC1, CSHL1, CSN2, CSNK2A1, CTBP1, CTHRC1, CTNNBL1, CTRL, CTSA, CTTN, CUL7, CUX2, CYB5D2, CYFIP1, CYP11B1, CYP2A13, CYP2D6, CYP2F1, DAG1, DAPK1, DAPK3, DAZL, DCHS1, DCST1, DDIT3, DDOST, DDX3X, DDX6, DERL3, DGLUCY, DGUOK, DHCR7, DHX36, DIO3, DKK1, DKK2, DLG2, DLST, DMRT1, DMXL1, DNAAF4, DNMT3A, DOT1L, DPYSL2, DRD1, DRD3, DRD4, DSCAM, DSG3, DUS2, DUSP15, DUSP7, DVL1, DVL2, DYDC1, DYNLT1, EDAR, EDN3, EFHC1, EFNB3, EHMT1, EIF2AK2, EIF2B1, EIF4E3, EIF4G1, ELANE, ELOVL1, ELOVL2, EMID1, EML1, ENG, ENTPD5, EPGN, EPHA8, EPRS1, ERBB2, ERCC1, EREG, ERN1, ETS2, ETV5, EXOG, EXOSC1, EXT2, EYA1, F12, FABP1, FABP3, FADD, FBXL12, FBXW5, FCER1G, FDPS, FDXR, FER, FFAR3, FGF10, FGF13, FGFR1OP2, FGG, FIBP, FKBP15, FLRT1, FLT3LG, FLT4, FLVCR1, FMR1, FN1, FOS, FOXC2, FOXG1, FOXS1, FPR1, FRMD6, FRZB, FUZ, FXN, FZD2, FZD7, G6PD, GABRA5, GADD45A, GATA3, GBA1, GBE1, GBP4, GCG, GDF5, GDNF, GLIS3, GLP1R, GLRB, GLS2, GNAI2, GNAS, GNL3L, GOT1, GPD1L, GPER1, GPR18, GPRASP1, GPX1, GRB10, GRIN1, GRIN3A, GSK3B, GSTM2, GSTO1, GUCY1B1, GZMM, H2BC1, H2BC12, H3C10, H3C6, H4C16, H4C5, H4C6, HACD1, HAP1, HAS2, HAT1, HCLS1, HES5, HFE, HGF, HILPDA, HIP1, HLA-DQB1, HLA-F, HMGB1, HMGB2, HOMER1, HOOK1, HOXA3, HOXA7, HOXB5, HPN, HRAS, HSD11B2, HSP90AA1, HSPA1B, HSPA5, HTR2C, HTR6, HYAL1, ICE1, ID4, IFI27, IFNG, IFT140, IFT88, IGF1, IGLL1, IHH, IKBKB, IL10, IL12B, IL20, IL23A, IL2RA, IL6, ING2, IRAK3, IRF5, IRS1, ISL1, ITGA2B, ITGB1BP1, ITGB2, ITPKB, ITPR2, JAK2, JAK3, JPH2, JUP, KANK1, KANSL3, KCNAB2, KCND3, KCNE4, KCNH5, KCNMA1, KCNN2, KCNN4, KDM2B, KEAP1, KLHL12, KLK12, KLK5, KLK6, KPTN, KRT2, KRTAP19-6, LACTB, LAMTOR3, LAMTOR4, LCE1A, LCMT1, LDB1, LDLR, LDLRAP1, LELP1, LEP, LEPR, LGALS9, LIN28B, LMNA, LRAT, LRP4, LRP5, LRRC15, LRRC8E, LRRK1, LRSAM1, LSM4, LTBP1, LTC4S, LYG1, LYN, MAGI2, MAP1A, MAP3K10, MAP3K15, MAP3K7, MAP3K9, MAP4K4, MAPRE1, MARVELD3, MAST2, MBD3L5, MC3R, MCL1, MDM4, MECP2, MED13, MEIS1, METTL21C, METTL8, MGAT1, MGAT3, MIB1, MICALL2, MIDN, MIS18A, MKKS, MME, MPV17L2, MRE11, MRPS14, MRPS7, MSTN, MTHFD1L, MTOR, MTRR, MUC1, MUL1, MVD, MVP, MYL4, MYLK2, MYO1C, MYOC, NAA60, NAE1, NANOS2, NBL1, NBN, NCK1, NDE1, NDEL1, NDFIP1, NDN, NDP, NDUFC1, NEK7, NEURL2, NEUROG1, NFE2L2, NFKB1, NKX2-5, NLRP3, NMD3, NME7, NNAT, NOD2, NOS1AP, NOTCH3, NOX1, NPC1L1, NPLOC4, NPPC, NPR1, NPRL3, NPY2R, NR0B2, NR2E1, NR4A3, NR5A1, NRP1, NSMF, NTSR1, NUMA1, NUP155, NUP43, NUP88, NUP93, OCA2, OR2B11, OR52B4, OR5B17, OR5L2, ORC2, OSBPL8, OSM, OTOF, OTOP1, OXT, P2RX2, PAFAH1B1, PAK1, PAK1IP1, PAX2, PBK, PBLD, PCBP2, PCDHGB3, PCSK9, PDCD4, PDGFB, PDPK1, PDPR, PECAM1, PEX5L, PFDN5, PFKFB4, PGLYRP1, PGLYRP4, PHF13, PHLDB2, PI4K2B, PIDD1, PIK3C2B, PIK3R1, PIK3R6, PINK1, PINX1, PIP4K2A, PITX3, PKD2, PLA2G10, PLA2G1B, PLA2G4A, PLA2G4C, PLA2R1, PLCG1, PLD6, PLEK, PLSCR4, PLXNA2, PMAIP1, PNLIPRP2, POC1B, POLH, POLR1A, PPM1A, PPP1R10, PPP1R14D, PPP2CA, PPP3CB, PPP3R1, PPP4R3B, PRC1, PRKAB1, PRKACA, PRKCG, PRKCSH, PRKCZ, PRKG1, PRNP, PROM1, PRPF19, PRPF31, PRR7, PRRX1, PSD, PSMA4, PSMB1, PSMB6, PSMB8, PSMC2, PSMC3, PSMC6, PSMD10, PSMD13, PSRC1, PTCH1, PTEN, PTGS2, PTK2, PTK2B, PTPN1, PTPN11, PTPRC, PTPRJ, PTPRO, PTTG1IP, PURA, PYDC2, RAB38, RAB4A, RAB9A, RAC3, RAD21L1, RAD52, RAG2, RAMAC, RAN, RANBP2, RARG, RASA3, RBL1, RBM8A, RBP3, RBPJ, RDH10, RETSAT, RFX6, RGL1, RGS3, RHOA, RHOC, RHOU, RICTOR, RIGI, RINT1, RIT2, RNF133, RNF169, RORC, RPL26, RPL39L, RPS18, RPS24, RPS26, RPS27L, RPS3, RPS3A, RPS7, RRM2B, RTEL1, RUFY3, RUNX3, RXFP1, RXRA, S100A10, S100A7, S1PR3, SAMD14, SARM1, SCD, SCGB1A1, SCN7A, SDC1, SEC13, SEH1L, SEL1L, SELL, SERPINA5, SFPQ, SFRP2, SFTPD, SGSM3, SH2D4A, SH3GL2, SHC1, SHH, SIRT1, SIRT2, SIX4, SLC11A1, SLC17A6, SLC1A5, SLC23A1, SLC25A14, SLC25A30, SLC25A5, SLC2A1, SLC39A5, SLC44A2, SLC5A9, SLC6A17, SLC8B1, SLFN13, SLIT2, SMAD5, SMPD3, SNAI2, SNAP25, SNCA, SNX25, SNX6, SOCS3, SOD2, SOX10, SOX15, SPACA3, SPAG17, SPARC, SPHK1, SPIRE2, SRC, SRRM1, SRSF1, STAP1, STAT3, STK11, STK39, STMN2, STOX2, STRC, STX11, STX5, STX7, STX8, STXBP2, STYXL1, SULF1, SUPT20H, SWAP70, SYDE1, SYNGAP1, SYT10, SYT9, SYTL2, TAB3, TAOK1, TAOK2, TARDBP, TAS2R31, TAS2R46, TBL2, TBX5, TCF23, TCF3, TECPR1, TEK, TERF2, TERF2IP, TESC, TFAP4, TFDP2, TGFB1, THBS1, THOC1, THSD7A, TIAM1, TICAM1, TIRAP, TKFC, TM9SF4, TMEM100, TMEM38A, TMF1, TMOD3, TMSB4X, TNF, TNFRSF12A, TNFRSF19, TNNT2, TOR1A, TP53, TP73, TPH2, TPR, TRIB3, TRIM27, TRIM32, TRIM34, TRIM35, TRIM6, TRIM68, TRPC5, TRPM2, TRPM4, TSC1, TSPAN8, TUBB, TULP3, UBE2V2, UBR2, UCP2, UCP3, UGCG, UGT1A1, UGT1A3, UNC5CL, UPF1, USH1G, USP17L2, UTP20, VAMP1, VAX2, VDAC1, VDR, VIP, VPS11, VPS4A, VSIG1, VWC2L, WASL, WDPCP, WDR35, WEE2, WIPF2, WNK1, WNT10B, WNT5A, WNT7A, WWTR1, XCL1, XKR6, XRCC3, YWHAG, ZAP70, ZC3H12A, ZDHHC23, ZDHHC7, ZEB2, ZFYVE1, ZFYVE19, ZHX2, ZNF385A, ZNF675, ZP2
Column: bt-30-1-98-supple2.xlsx-GO_BP-Unnamed_148

Genes (845): ABCE1, ABL1, ACADS, ACP5, ACSL4, ACTL6A, ACVR2B, ACVRL1, ADCYAP1, ADCYAP1R1, ADIPOQ, ADNP, ADPRS, ADRA2B, AFG2A, AGER, AGFG1, AGPAT5, AGT, AICDA, AIRE, AKAP13, AKAP6, ALDH3B1, ALKBH1, ALMS1, ALOX15, ALOX5, ANAPC2, ANK2, ANKRD17, ANKRD26, ANXA1, AOC1, AP3B2, APOA1, APOA2, APOBEC3F, APOE, APOL1, APP, APPL2, AQP1, ARFGAP3, ARHGAP28, ARHGEF37, ARID1A, ARID3C, ARL6IP1, ARPIN, ARRB2, ASCL1, ASCL2, ASNS, ASRGL1, ASXL2, ATG12, ATM, ATMIN, ATP13A2, ATP1A1, ATP1B2, ATP2B1, ATP6V1B1, ATP6V1E2, ATP6V1G2, ATRX, AZU1, BABAM2, BARD1, BAX, BBC3, BCL2L2, BCL6, BECN1, BHLHA15, BIN1, BMAL1, BMP2, BMP6, BMP8A, BMPR2, BNIP3, BRAF, BRPF1, BTBD3, C1QTNF1, C2CD5, C3, C4B, CA2, CACNA1D, CACNB4, CACNG6, CACNG7, CALCA, CALM1, CALR, CAMK2A, CAMKMT, CAMSAP3, CANX, CARD16, CARTPT, CASP3, CASP8, CAV1, CAV3, CAVIN4, CBFB, CBR4, CCDC66, CCL1, CCL11, CCL18, CCL21, CCL25, CCL3, CCL5, CCL7, CCN2, CCN3, CCNB1, CCND1, CCNYL1, CCR7, CCR8, CD1B, CD300A, CD3E, CDC20, CDC42SE1, CDCA8, CDK14, CDK5R1, CEACAM20, CEMIP, CEP57, CFAP157, CFAP221, CFAP44, CFAP69, CFH, CHD7, CHMP2A, CHP1, CHP2, CHPF, CHRD, CHRNA6, CHUK, CIAO3, CLCN1, CLN6, CLOCK, CNEP1R1, CNOT3, CNR2, CNTN2, COL1A1, COL6A1, COMMD1, COX8A, CPN1, CREB1, CRHBP, CRMP1, CRTC2, CRY1, CSF3, CSGALNACT1, CSK, CSNK2A2, CSRNP2, CST3, CTBP1, CTCF, CTF1, CTH, CTNNB1, CTSA, CTSS, CTSZ, CUL9, CXCL12, CYFIP1, CYP11B2, CYP2B6, CYP2E1, CYP2J2, CYP4F12, CYTL1, DAD1, DAG1, DAPK3, DCN, DDIT3, DDX3X, DFFA, DGKI, DHFR, DHRS7C, DIO3, DIS3L2, DISP3, DKK1, DLG1, DLL4, DMD, DNAAF4, DNAH5, DNAJA1, DNAJC13, DNAJC19, DNM2, DNMT3B, DOC2B, DOLPP1, DRD2, DRD3, DRG1, DSG2, DSP, DUSP23, DUSP3, DUSP8, DVL1, DVL3, E2F1, ECT2, EDN1, EDNRA, EGF, EIF5A, ELANE, EMB, EMP2, EMX1, ENDOG, ENPEP, ENY2, EP300, EPHB1, ERBB4, ERCC2, ERO1B, ERRFI1, ESR1, ETAA1, ETV3, ETV6, EXTL1, EZH2, F2, F2RL1, F3, FABP1, FABP3, FAP, FBXO45, FCGR2B, FCRLB, FDX1, FER, FEZF2, FGF1, FGF10, FGF19, FGF8, FGFR1, FGFR2, FGR, FIBIN, FLNA, FMR1, FOXC1, FOXO1, FOXO3, FOXP1, FOXP3, FPR2, FPR3, FRMD7, FSTL4, FTH1, FXN, FZD10, FZD2, FZD4, G6PC1, G6PD, GABPA, GABRG2, GABRR3, GALNT15, GALNT18, GAP43, GAPDH, GAPDHS, GAS1, GAS6, GATA2, GATA4, GBP5, GBP6, GCK, GDF15, GH1, GIT2, GK5, GLB1, GLIPR2, GNA11, GNA12, GNAI2, GNAI3, GOSR1, GOT2, GPD1, GPLD1, GPR20, GPR55, GPRC5B, GPS2, GPX3, GRB2, GRIA1, GRIN2A, GRP, GSN, GSTK1, H1-7, H2BC11, H3C11, H3C2, H4C12, H4C13, H4C16, HAAO, HAO1, HAS3, HAVCR2, HDAC7, HDGFL2, HELB, HES1, HES5, HIF1A, HILPDA, HIP1, HIRA, HJV, HLA-DOA, HLA-E, HLA-G, HNRNPD, HOXA4, HOXA9, HOXB6, HP, HS6ST1, HSD11B2, HSP90AB1, HTR7, IAPP, ID1, ID2, IFIT1, IFNE, IFNG, IFT57, IFT74, IFT88, IGFBP7, IL12RB1, IL12RB2, IL13, IL1B, IL2, IL20RB, IL23R, IL4, ILDR1, INAVA, INCA1, INHBA, INVS, IPO11, IPO13, IQCF1, IRAK4, ITGA4, ITGB1, ITGB3, ITGB8, ITM2C, ITPKB, JAG2, JAK1, JAK2, JAML, JDP2, KALRN, KANK1, KARS1, KAT6A, KCNE2, KCNF1, KCNN2, KCNQ1, KCTD13, KCTD17, KDM1A, KIF14, KIF18A, KIF19, KNG1, KRT18, KRT3, KRTAP19-7, KRTAP5-5, KSR2, L1CAM, LAMB1, LARP1, LATS2, LCE1B, LDLR, LEP, LIMS1, LMO1, LRP1, LRP6, LRRK2, LRTM1, LTF, LYG1, LYN, M1AP, MAGED1, MAP1B, MAP2K4, MAP3K10, MAP3K11, MAPK1, MAPK3, MAPK6, MAPK8IP2, MAPKAPK5, MAPRE2, MAPRE3, MAVS, MCF2L, MCM9, MDM2, MED1, MED12, MED30, MEF2C, MET, MFN2, MIB2, MIIP, MINAR1, MLC1, MME, MMUT, MRPS2, MRPS25, MRPS7, MTDH, MTERF4, MTOR, MYB, MYEF2, MYO3A, MYO5A, MYOC, NAA16, NANOGP8, NANOS1, NCF1, NCOA1, NCOA4, NCR1, NDC1, NDFIP1, NDUFC2, NEDD4, NELFA, NEUROD1, NF1, NFKB1, NFKBIA, NLGN1, NLRC5, NLRP3, NNT, NOD2, NODAL, NOP53, NOTCH1, NPC1, NPHP3, NPNT, NPR2, NPY5R, NR1D1, NR1H4, NR2E1, NR2F6, NSFL1C, NSUN2, NT5C, NTMT1, NTNG1, NUCKS1, NUDT1, NUDT14, NUFIP1, NUP153, NUP35, NUP98, NXF2B, OAZ1, OBSL1, OFD1, OPRL1, OR52I2, OR5B21, OR5K1, ORC4, OSBP, OSCAR, OSGIN2, OVCA2, OXCT1, OXTR, P2RX7, P4HA1, PABPC1, PAK2, PALS1, PAM16, PANK4, PARL, PARP16, PAX2, PBK, PBX1, PCDHGB2, PCLO, PDE5A, PDSS2, PDZK1, PERP, PEX26, PF4, PFKM, PFN3, PHLDB1, PI15, PIH1D1, PIK3C3, PIK3CA, PIK3IP1, PIK3R2, PINK1, PIP5KL1, PKIG, PKP4, PLA2G2C, PLA2G2F, PLA2G5, PLAA, PLCB1, PLD4, PLIN5, PLXNB1, PNPT1, POLE3, PPARG, PPARGC1B, PPM1A, PPP1R3E, PPP2R1A, PPP3R1, PRDM1, PRELID1, PRG3, PRKAB2, PRKCB, PRKCQ, PRKN, PRKRA, PRKX, PRMT1, PRMT6, PSEN1, PSMA5, PSMB11, PSMB2, PSMB9, PSMC3, PSMC4, PSMD1, PSMD11, PSME1, PTAFR, PTEN, PTGES, PTHLH, PTK2B, PTPN2, PTPRC, PTPRF, PTPRJ, PTPRK, PUM1, PYCR2, QNG1, RAB11FIP2, RAB3GAP2, RAB5A, RAC1, RAE1, RALGAPA1, RAN, RANGRF, RAP1B, RAPGEF2, RARA, RASA1, RASIP1, RB1, RBBP8, RBL2, RBM26, RBP1, RBP4, RBX1, REM1, REN, RETN, RETREG3, RGPD4, RGS4, RHOBTB2, RHOQ, RINT1, RNASEL, RND1, RNF185, RNPS1, RORB, RPE, RPH3AL, RPL38, RPP21, RPS19, RPS25, RPS4X, RPS6KA6, RPS7, RPS8, RPSA, RPUSD4, RRP1B, RRP7A, RS1, RXFP2, RXRB, SAFB, SAMHD1, SATB1, SCGB1A1, SCN8A, SCP2, SCX, SELENOT, SELP, SEMA4A, SEMA4G, SERPINA12, SERPINF2, SETD2, SF3B4, SFRP1, SFXN2, SGSM1, SH3GL3, SH3RF1, SHCBP1L, SHISA7, SHLD2, SIAH2, SIN3A, SIRT2, SIRT3, SKP1, SLAIN2, SLC1A6, SLC38A2, SLC44A2, SLC4A10, SLF2, SMAD2, SMAD3, SMAD6, SMPD2, SNAP23, SNAP25, SNAP47, SNCA, SNW1, SNX1, SNX12, SOCS1, SOCS3, SORBS2, SOX17, SOX4, SPA17, SPINT1, SPP1, SPPL3, SPRED1, SPTY2D1, SREBF1, SRGN, SRPRA, SS18L1, STAT1, STIM2, STK11, STON2, STX2, STX8, STXBP4, SUFU, SUN2, SUPT20HL2, SUPT6H, SWAP70, SYF2, SYT8, TAGAP, TAL1, TAS2R30, TAS2R45, TBC1D8, TBL1XR1, TBPL1, TDRD7, TENT5C, TERF1, TERT, TESC, TFAP4, TFRC, TGFB1, THEMIS, THOC1, THPO, TIAM1, TICAM1, TIGAR, TIRAP, TLR9, TMEM131L, TMEM14B, TMOD2, TNF, TNFAIP3, TNFRSF10B, TNFRSF11A, TNFSF4, TNNT3, TP53, TPK1, TPPP, TPST2, TRAF2, TRAPPC10, TRAPPC4, TRIAP1, TRIM32, TRIM40, TRMT112, TRMT61B, TRPC6, TRPM5, TRPV2, TSC22D3, TSLP, TST, TTYH3, TUBGCP5, TULP3, TUT4, TWIST1, TXN, UBA52, UBB, UBE2L5, UBE2Q1, UBE2R2, UBXN2A, UGT8, UNC119, UNC45A, UNC5B, UNCX, UPP1, USP49, USP9X, VAMP2, VCAM1, VMA12, VPS35, VSIR, VWC2, WHAMM, WIPF2, WNK4, WNT4, WNT5A, WNT8B, WWOX, XDH, XIAP, XK, YEATS2, YWHAH, ZCCHC12, ZEB2, ZIC1, ZNF16, ZNF207, ZNF326, ZNF365, ZNF658, ZNF675, ZNF830, ZP3
Column: bt-30-1-98-supple2.xlsx-GO_BP-Unnamed_149

Paper: PMC8724844 (part 62 of 138)
